Paper: PMC12655504
Source: Rummagene, which extracts columns of genes from supplementary tables. Genes are given as human symbols even where the study used another organism, and not in the table's order.

Column: pharmaceuticals-18-01691.nxml-Table_1-Official_Symbol
Genes (14): ANXA8, SCARB2, CLCN4, RAB9A, MTM1, ATP13A2, ACTN2, WDR91, NCKAP1, ELMO2, PIK3R4, SH3GL3, FYCO1, KXD1
